Source: Rummagene, which extracts columns of genes from supplementary tables. Genes are given as human symbols even where the study used another organism, and not in the table's order.

Genes (13): TFF3, VWF, CLDN5, LYVE1, PECAM1, CDH5, FLT4, POSTN, FN1, PROX1, MMRN1, PLAT, CCL21
Column: media-1.xlsx-SuppTable83_SC_MarkerExpression-Gene_ID; media-1.xlsx-SuppTable83_SC_MarkerExpression-Gene_symbol

Paper: PMC12776393 (part 3 of 3)
